Source: Rummagene, which extracts columns of genes from supplementary tables. Genes are given as human symbols even where the study used another organism, and not in the table's order.

Genes (71): CCND1 APP TDP1 MAPK3 CREB1 COMT RPS6KA1 CAT PRKCA PIM2 IL10 ERBB2 MAPK1 ODC1 EGFR MMP2 PDGFB IL6 ME1 IL6ST CAMKK2 IGF1R FCER1A VIM HOXD1 BAK1 IKBKB STAT1 FASN RASGRF2 FYN FLT1 BAX PTGS2 TEP1 MMP1 MMP9 JUNB SREBF2 MAP3K1 HIF1A GDPD5 TBK1 MAPK8 STAT3 ESR1 EDN3 TIMP1 CD4 BCL2L2 TOP1 PLAU EDNRA TP63 RB1 CASP8 MAPK7 CDKN1A FOS MUC5AC RELA FOSL2 ACACA MADD MMP14 TLR4 KDR IVL FAS NFKBIA MMP3
Column: 41598_2025_30341_MOESM1_ESM.xls-Screening_for_drug-disease_cros-71_common_elements_in_Drug_targets_and_targets_of_disease_difference_between_affected_side_and_healthy_test

Genes (53): RPS6KA1 IL6 MAP3K1 MAPK3 MMP9 NFKBIA JUNB STAT1 EDN3 IKBKB FYN CASP8 MAPK1 MMP14 BCL2L2 IL6ST PTGS2 ERBB2 PRKCA ACACA TDP1 EDNRA TLR4 IGF1R KDR FAS MAPK8 CDKN1A MMP2 MMP1 PDGFB CCND1 RELA STAT3 EGFR CD4 BAX FASN TOP1 FOSL2 MMP3 TBK1 MAPK7 CREB1 ESR1 FCER1A IL10 BAK1 FLT1 FOS RB1 HIF1A TIMP1
Column: 41598_2025_30341_MOESM1_ESM.xls-Screening_for_drug-disease_cros-Unnamed_2

Genes (65): BAK1 BCL2L10 EGFR MMP3 IL6ST EDN3 TIMP1 MMP1 MAP3K1 MADD TEP1 EDNRA VIM FOSL2 CD4 VEGFA IL10 TLR4 PIM2 FAS GDPD5 ESR1 FOXO1 MAPK3 BAX MMP2 ERBB2 IGF1R RAF1 FOS SREBF2 BCL2 PDGFB DNMT3A RPS6KA1 IVL BCL2L2 STAT1 ME1 STAT3 ACACA CAT PRKCA MAPK8 COMT MAPK1 CAMKK2 EGR1 IL6 CASP8 MAPK7 MMP14 MMP9 RELA FYN PTGS2 PLAU APP KDR RB1 TOP1 FASN FLT1 RASGRF2 CREB1
Column: 41598_2025_30341_MOESM1_ESM.xls-Screening_for_drug-disease_cros-65_common_elements_in_Drug_targets_and_Differential_targets_in_disease_VS_normal_subjects

Paper: PMC12753837
